Gene lists read by software from the paper's tables and supplementary files (Rummagene). Names were converted to human gene symbols, whatever the organism studied; row order is not kept.

Genes (1549): A4GALT, A4GNT, ABLIM3, ABO, ACAA1, ACADM, ACADSB, ACADVL, ACAN, ACAP2, ACAT2, ACE, ACP1, ACP5, ACP6, ACTN1, ACVRL1, ACYP2, ADA2, ADAM22, ADAM23, ADAMTS13, ADAMTS15, ADAMTS5, ADAMTSL1, ADAMTSL2, ADGRE2, ADGRF5, ADGRG1, ADH1A, ADH1B, ADH1C, ADH5, ADH6, ADH7, ADI1, ADIPOQ, ADM2, ADPRS, ADSS1, AFM, AGRN, AGT, AHSG, AIF1L, AK1, AKR1A1, AKR1B1, AKR1C3, AKR1C4, AKR7A2, AKR7A3, ALAD, ALB, ALCAM, ALDH1A1, ALDH2, ALDH3A1, ALDH3B1, ALDOA, ALDOB, ALDOC, ALKBH3, ALPG, AMIGO2, AMY1A, AMY2A, AMY2B, ANG, ANGPT1, ANGPT2, ANGPTL1, ANGPTL3, ANGPTL4, ANKRD27, ANTXR2, ANXA1, ANXA11, ANXA2, ANXA4, ANXA5, ANXA7, AOC1, AOC2, AP1G2, AP2A2, APCS, APLP1, APLP2, APMAP, APOA4, APOA5, APOB, APOBEC3G, APOC1, APOC3, APOE, APOF, APOH, APOL1, APOL3, APP, APRT, ARB2A, ARF4, ARFIP1, ARG1, ARHGAP25, ARHGAP45, ARHGEF25, ARL3, ARRB1, ARSA, ARSB, ARSK, ART3, ART4, ASAH2, ASF1A, ASGR1, ASIP, ASL, ASPH, ASPN, ASRGL1, ATF6, ATP1B2, ATRN, ATXN3, AZGP1, B3GALT6, B3GLCT, B3GNT2, B3GNT8, B4GALT1, B4GALT2, B4GALT6, B4GALT7, BAG1, BCAM, BCAN, BCAT2, BCHE, BDH2, BDNF, BID, BIN1, BLVRA, BMP10, BMP7, BMPER, BOC, BPHL, BPI, BPIFA2, BPIFB1, BPNT1, BPNT2, BRSK2, BST1, BTC, BTD, BTNL8, BTNL9, C1QC, C1QL1, C1QTNF3, C1QTNF5, C1QTNF9, C1orf198, C1orf56, C3, C4BPA, C5, C6, C7, C8G, C9, CA1, CA10, CA11, CA13, CA3, CA6, CA8, CACNA2D3, CACYBP, CADM1, CADM3, CALCB, CAMP, CAPG, CAPN2, CARD19, CASP3, CASS4, CAT, CBL, CBLN1, CBLN4, CBR1, CBR3, CCDC126, CCDC134, CCDC80, CCL11, CCL14, CCL15, CCL16, CCL17, CCL18, CCL21, CCL22, CCL23, CCL25, CCL28, CCL3, CCL3L1, CCL4L1, CCL5, CCL7, CCL8, CCM2, CCN4, CCN5, CCNH, CCS, CCT5, CD109, CD14, CD160, CD177, CD200, CD200R1, CD209, CD244, CD274, CD300A, CD300C, CD33, CD36, CD4, CD46, CD48, CD55, CD58, CD59, CD5L, CD68, CD7, CD72, CD8A, CD93, CDCP1, CDH17, CDH5, CDHR5, CDKN1B, CDNF, CDON, CEACAM8, CEL, CELA2A, CETN3, CFD, CFH, CFHR1, CFHR2, CFHR3, CFHR4, CFHR5, CFI, CFL2, CHAD, CHGA, CHGB, CHI3L1, CHI3L2, CHIT1, CHKB, CHL1, CHMP2A, CHRD, CHRDL2, CHST11, CHST12, CHST15, CHST4, CHST9, CILP2, CINP, CKMT1A, CLEC11A, CLEC12A, CLEC1B, CLIC5, CLINT1, CLMP, CLN5, CLPS, CLSTN1, CLSTN2, CMBL, CMPK1, CNDP1, CNN1, CNP, CNPY3, CNRIP1, CNTFR, CNTN1, CNTN2, CNTN4, CNTN5, CNTNAP2, COCH, COL10A1, COL15A1, COL18A1, COL1A1, COL2A1, COL3A1, COL6A1, COL6A2, COL6A3, COL9A1, COLEC11, COLEC12, COLGALT1, COMP, CPA4, CPB1, CPB2, CPLX1, CPLX2, CPM, CPN2, CPNE1, CPOX, CPQ, CPXM1, CPZ, CR1, CR2, CRABP2, CRADD, CRAT, CREB3L4, CREG1, CRELD1, CRHBP, CRIPTO, CRISP2, CRISPLD2, CRKL, CRLF1, CRNN, CROT, CRP, CRTAC1, CRTAM, CRYBB1, CRYGD, CRYZ, CSF1R, CSF2RB, CSGALNACT2, CSRP1, CST1, CST2, CST3, CST4, CST5, CST6, CST7, CTRB1, CTRB2, CTSB, CTSD, CTSH, CTSO, CTSS, CTSV, CTSZ, CX3CL1, CXCL1, CXCL10, CXCL11, CXCL12, CXCL16, CXCL5, CXCL6, CYB5A, CYB5R2, CYRIB, CYTL1, DAPK2, DARS1, DARS2, DBI, DBNL, DCLK1, DCTD, DCTPP1, DCXR, DDOST, DDT, DDX19A, DDX19B, DECR2, DEFA5, DEFB1, DEFB104A, DEFB4A, DHX58, DKK1, DKK3, DLD, DLK1, DLK2, DLL1, DLL4, DNAJB1, DNAJB12, DNAJB14, DNAJB4, DNAJB6, DNAJB9, DNAJC10, DNAJC17, DNER, DNPH1, DOK2, DPEP1, DPEP2, DPP7, DPT, DPY30, DSC2, DSCAM, DSG2, DTD1, DTD2, DTYMK, DUT, DYNLL2, EBI3, ECH1, ECHS1, ECI1, ECI2, ECM1, EDAR, EDIL3, EFEMP1, EFNA3, EFNA4, EFNA5, EFNB2, EGF, EGFLAM, EGFR, EGLN1, EIF1AD, ELANE, ELMO1, EMILIN3, ENDOU, ENG, ENGASE, ENO1, ENO2, ENO3, ENPEP, ENPP2, ENPP5, ENPP6, ENPP7, ENTPD5, ENTPD6, EPB41, EPHA1, EPHA10, EPHA2, EPHA4, EPHA5, EPHB1, EPHB2, EPHB4, EPO, ERAP1, ERAP2, ERBB3, ERO1B, ESAM, ESD, ESM1, ESS2, ETFA, EVA1C, EVL, F10, F11, F13B, F2, F5, F7, FABP1, FABP2, FAH, FAHD1, FAIM, FAM151A, FAM171A1, FAM171B, FAM177A1, FAM20A, FAM20B, FAM234B, FAM3B, FAM3D, FAP, FAS, FASN, FBLN1, FBLN5, FBP1, FBP2, FCER2, FCGR2A, FCGR2B, FCGR3A, FCGR3B, FCMR, FCN1, FCN2, FCRL1, FCRL3, FCRL4, FCRL6, FCRLB, FER, FETUB, FGF23, FGFBP1, FGFBP3, FGFR1, FGFR3, FGG, FGL1, FGR, FH, FHIT, FIS1, FJX1, FKBP14, FKBP1B, FKBP2, FKBP4, FLII, FLRT2, FLRT3, FLT1, FLT4, FMOD, FN1, FOLR2, FOLR3, FOXO3, FRZB, FSTL1, FSTL3, FSTL4, FTCD, FTL, FUT3, FUT5, FUT8, GAA, GALNT10, GALNT13, GALNT16, GALP, GAS1, GAS6, GATM, GC, GCA, GCKR, GCLM, GDF15, GFER, GFRA1, GFRA2, GFRAL, GFUS, GGH, GGPS1, GHR, GHRL, GKN2, GLB1, GLCE, GLIPR2, GLO1, GLRX, GLRX2, GLRX3, GLTPD2, GM2A, GMFG, GMPR, GMPR2, GNGT2, GNLY, GNMT, GNPDA1, GNPTG, GOLM1, GP1BA, GP5, GP6, GPC1, GPC5, GPCPD1, GPNMB, GPX7, GRAMD1C, GRAP, GRAP2, GRB10, GREM1, GREM2, GRN, GSN, GSR, GSS, GSTA1, GSTM1, GSTM3, GSTM4, GSTO1, GSTP1, GSTT1, GSTT2B, GSTZ1, GUK1, GXYLT1, GZMB, GZMK, GZMM, H6PD, HADH, HAGH, HAMP, HAPLN1, HAPLN4, HAVCR1, HAVCR2, HBQ1, HBZ, HDGF, HDGFL3, HDHD2, HDHD3, HEBP1, HEXB, HEXIM1, HEXIM2, HGD, HGFAC, HHIP, HIBCH, HJV, HK2, HMOX1, HNRNPAB, HOMER2, HP, HPCAL1, HPGDS, HRG, HS6ST1, HS6ST3, HSD17B14, HSP90B1, HSPA13, HSPB1, HSPE1, HSPG2, HTATIP2, HTN3, HTRA1, HYAL1, IBSP, ICAM1, ICAM4, ICAM5, ICOSLG, IDH1, IDI1, IDI2, IDUA, IFI16, IFIT3, IFNAR1, IFNGR1, IFNLR1, IGDCC4, IGF1R, IGF2R, IGFALS, IGFBP1, IGFBP2, IGFBP3, IGFBP4, IGFBP5, IGFBP7, IGFLR1, IGLL1, IGLON5, IGSF3, IGSF8, IHH, IL10RB, IL11RA, IL12B, IL12RB1, IL15RA, IL16, IL17B, IL17RA, IL17RD, IL18BP, IL18R1, IL18RAP, IL1R1, IL1R2, IL1RAP, IL1RN, IL20RA, IL22, IL22RA2, IL27RA, IL2RA, IL2RB, IL33R, IL36R, IL5RA, IL6R, IL6ST, INHBB, INHBC, INPP5B, INSL5, INSR, IRAG1, IRAK4, IRF3, ISG15, ISLR2, ISOC1, ITGA2, ITIH1, ITIH2, ITIH3, ITIH4, ITIH5, ITLN1, ITPA, ITPKA, IVD, JAG1, JUND, KCNAB2, KDR, KIAA1549L, KIR2DL2, KIR2DL3, KIR2DL4, KIR2DS2, KIR3DS1, KIRREL2, KL, KLB, KLC1, KLK10, KLK11, KLK12, KLK13, KLK14, KLK3, KLK7, KLK8, KLKB1, KLRB1, KNG1, KPNA6, KREMEN1, KRT1, KRT20, KRT5, KYAT3, KYNU, LAG3, LAMC2, LANCL1, LAP3, LARGE1, LAYN, LBP, LCN1, LCN2, LCP1, LCT, LDHA, LDHB, LDLRAP1, LEAP2, LECT2, LEFTY2, LEP, LEPR, LGALS2, LGALS3, LGALS3BP, LGALS4, LGALS8, LGALS9, LGALSL, LGMN, LGR4, LHB, LIFR, LILRA2, LILRA3, LILRA4, LILRA5, LILRA6, LILRB1, LILRB2, LILRB3, LILRB5, LINGO1, LIPN, LMAN2L, LOXL3, LPO, LRIG1, LRIG3, LRP10, LRP11, LRP12, LRP4, LRP8, LRPAP1, LRRC15, LRRC32, LRRC4B, LRRTM4, LSAMP, LTBP4, LTF, LUM, LY75, LY9, LYPD3, LYPLAL1, LYVE1, LYZ, LZIC, MAD1L1, MAGI2, MAN1A2, MAN1C1, MAN2B2, MANBA, MANEA, MANF, MANSC1, MANSC4, MAP1LC3A, MAPK12, MAPK13, MAPK3, MAPK8, MAPK9, MAPKAPK2, MAPRE1, MAPRE2, MARK3, MASP1, MATN2, MATN3, MATN4, MAX, MBL2, MCEE, MCEMP1, MCF2L, MDGA1, MDGA2, MDK, MET, METAP1, METTL24, MFAP2, MFAP4, MFGE8, MGAT1, MGAT2, MGAT4B, MGP, MIA, MIF, MINPP1, MMAB, MMP1, MMP10, MMP12, MMP13, MMP19, MMP7, MMP8, MMP9, MOB1A, MPG, MPO, MPPED2, MRC1, MRC2, MSMB, MSMP, MSR1, MST1, MTHFD2, MTHFS, MTHFSD, MTRF1L, MUC16, MVD, MX1, MXRA7, MXRA8, MYBPC1, MYDGF, MYOC, MYOM2, MYORG, MYZAP, NAAA, NADK, NAGK, NAGLU, NAGPA, NANS, NAPG, NAXE, NBL1, NCAM1, NCAM2, NCAN, NCR1, NDE1, NDRG3, NDST1, NECTIN4, NEGR1, NEK7, NELL1, NEO1, NETO1, NFASC, NHEJ1, NID1, NID2, NIT2, NLGN1, NMB, NME2, NME4, NMRAL1, NMRK1, NMT2, NNMT, NOG, NOTCH1, NOTUM, NPDC1, NPL, NPNT, NPPA, NPPB, NPTX1, NPTX2, NPTXR, NPW, NQO1, NQO2, NRCAM, NRP1, NRP2, NSF, NT5C2, NT5C3A, NT5C3B, NT5DC3, NT5E, NT5M, NTF3, NTM, NTN1, NTN4, NTNG1, NTRK2, NTRK3, NTS, NUCB1, NUDCD3, NUDT1, NUDT12, NUDT2, NUDT5, NUDT9, OAF, OBP2B, OGN, OLFM1, OLFM2, OLFML3, OMG, OSMR, OVCA2, OXT, P4HB, PAICS, PAM, PARK7, PATE4, PCBD1, PCBD2, PCDH10, PCDH9, PCNP, PCOLCE, PCOLCE2, PCSK1, PCSK2, PCSK7, PCSK9, PCYOX1, PDCD1LG2, PDCD5, PDCD6, PDCD6IP, PDE4A, PDE5A, PDGFD, PDGFRA, PDGFRB, PDGFRL, PDHX, PDIA5, PDLIM1, PDLIM4, PDXK, PEAR1, PECR, PENK, PET117, PF4, PF4V1, PFKM, PGLS, PGLYRP1, PGLYRP2, PGLYRP3, PGM1, PGM2, PGP, PHPT1, PI3, PIANP, PIGR, PILRA, PIP, PKDCC, PKLR, PKP2, PLA2G12B, PLA2G2A, PLA2G7, PLA2R1, PLAAT2, PLAT, PLAU, PLAUR, PLCG1, PLCG2, PLD3, PLEK, PLEKHA1, PLEKHA7, PLG, PLOD2, PLOD3, PLTP, PLXNA1, PLXNA4, PLXNB2, PLXNC1, PLXND1, PMEL, PMM2, PMVK, PNKP, PNLIP, PNLIPRP1, PNLIPRP2, PNP, POFUT1, POFUT3, POGLUT1, POGLUT3, POLI, POLM, POMC, POR, POSTN, PPA1, PPA2, PPCS, PPIC, PPID, PPIE, PPIH, PPIL1, PPP1R14A, PPP1R1A, PPT1, PRCP, PRDX1, PREP, PRG2, PRG3, PRKCA, PRKCSH, PROC, PROK2, PROS1, PRSS1, PRSS2, PRSS22, PRSS27, PRSS3, PRSS57, PRSS8, PRTN3, PRXL2A, PSAP, PSAPL1, PSAT1, PSG3, PSG4, PSG5, PSG7, PSG9, PSMB1, PSMB4, PSMD9, PSME1, PSME2, PTEN, PTGDS, PTGES2, PTGFRN, PTGR1, PTGR3, PTHLH, PTK7, PTN, PTP4A2, PTPN7, PTPN9, PTPRS, PTPRU, PXDN, PYGL, QPCT, QPCTL, QSOX2, RAB1A, RAB21, RAB22A, RAB31, RAB6B, RAD1, RAD23B, RALB, RARRES1, RARRES2, RBP1, RBP4, RBP7, RCAN1, RCN1, RECQL, REG1A, REG1B, REG3A, REG3G, REG4, RELT, REN, RET, RETN, RFESD, RFK, RGMA, RGMB, RGS18, RIDA, RIGI, RIPK2, RMDN1, RNASE1, RNASE2, RNASE3, RNASE4, RNASE6, RNASET2, RNPEP, ROBO1, ROR1, ROR2, RPE, RPL12, RPS6KA1, RRAS2, RRM1, RRM2B, RSPO1, RSPO3, RSPO4, RTN4IP1, RTN4R, RTP4, S100A12, S100A14, S100A16, S100A2, S100A4, S100A6, S100A7, SAA1, SAA2, SAA4, SAR1A, SARS2, SAT2, SBDS, SCARA5, SCARF1, SCARF2, SCG3, SCGB3A1, SCO2, SCUBE1, SCUBE3, SDCBP, SDF2, SDF2L1, SDSL, SECTM1, SELE, SELENOW, SELL, SELP, SELPLG, SEMA3C, SEMA3E, SEMA3G, SEMA4A, SEMA5A, SEMA6A, SEMA6B, SEMA7A, SEPSECS, SERPINA1, SERPINA10, SERPINA11, SERPINA12, SERPINA3, SERPINA4, SERPINA5, SERPINA9, SERPINB1, SERPINB13, SERPINB4, SERPINB5, SERPINB8, SERPIND1, SERPINE1, SERPINE2, SERPINF1, SERPINF2, SERPING1, SERPINH1, SEZ6L, SF3B4, SFRP1, SFRP4, SFTPB, SFTPD, SGK3, SH3BGRL2, SH3BP2, SH3GLB2, SHANK3, SHBG, SHH, SHMT1, SIAE, SIGLEC1, SIGLEC12, SIGLEC14, SIGLEC5, SIGLEC6, SIGLEC7, SIGLEC9, SIRPA, SIRPB1, SIRPG, SLAMF6, SLAMF7, SLITRK1, SLITRK3, SLITRK5, SLITRK6, SLPI, SMAD1, SMAP1, SMOC1, SMOC2, SMPD1, SMPDL3A, SNAP29, SNPH, SNUPN, SNX1, SNX8, SOD3, SORCS1, SORD, SPARC, SPARCL1, SPATA20, SPHK1, SPINK1, SPINK2, SPINK4, SPINK6, SPINK7, SPINK9, SPINT1, SPINT2, SPINT3, SPOCK2, SPOCK3, SPON1, SPON2, SPP1, SRA1, SRGN, SRI, SRL, ST3GAL1, ST3GAL6, ST6GALNAC6, ST8SIA6, STAMBP, STAMBPL1, STARD5, STAT1, STAT3, STAT6, STIM1, STUB1, STX4, STX7, STX8, SULT1A3, SUMO3, SVEP1, SWAP70, SYK, TAC1, TACO1, TAFA5, TAGLN, TAGLN2, TALDO1, TAPBPL, TAX1BP3, TBC1D5, TBCB, TBCE, TCEA2, TCL1A, TCN1, TCN2, TEC, TEK, TEPSIN, TES, TESC, TF, TFF1, TFF2, TFF3, TFPI, TFPI2, TGFBI, TGFBR3, TGM2, TGM3, TGM4, THBS2, THBS3, THBS4, THG1L, THPO, THSD1, THYN1, TIE1, TIGIT, TIMD4, TIMP2, TIMP3, TIMP4, TINAGL1, TIRAP, TLE5, TLL1, TLR1, TLR2, TLR3, TMEM106A, TMEM132A, TMEM132B, TMEM132C, TMEM132D, TMEM190, TMEM9, TMPO, TNC, TNFAIP3, TNFAIP6, TNFAIP8, TNFRSF11B, TNFRSF17, TNFRSF19, TNFRSF1A, TNFRSF1B, TNFRSF21, TNFSF12, TNFSF13B, TNFSF14, TNFSF15, TNFSF8, TNR, TP53I3, TPI1, TPM4, TPP1, TPSAB1, TPSB2, TPST1, TPST2, TREM1, TREM2, TREML1, TREML2, TRIL, TRIM3, TRIP10, TSG101, TSSC4, TSTD1, TTL, TWSG1, TXNDC15, TXNDC5, TXNL4B, TYRO3, UAP1, UBASH3B, UBE2F, UBLCP1, UBXN2B, UCMA, UGDH, UGP2, UGT1A6, ULK3, UNC45A, UNC5B, UNC5C, UNC5D, UPP1, UROD, UROS, USP15, USP8, UST, VASN, VAV1, VEGFA, VEGFC, VIM, VIT, VNN2, VOPP1, VPS26A, VSIR, VTA1, VTN, VWA1, VWA2, VWC2, VWF, WARS1, WFDC1, WFDC2, WFDC5, WFIKKN1, WFIKKN2, WIF1, WWOX, XCL2, XPNPEP1, XRCC4, XXYLT1, YARS1, YWHAB, ZFAND1, ZG16, ZG16B, ZYX
Column: 12890_2024_3289_MOESM1_ESM.xlsx-Table_S1_instruments-Supplementary_Table1_The_1858_cis-pQTL_instuments_for_circulating_proteins

Genes (1430): A4GALT, ABLIM3, ABO, ACAA1, ACADM, ACADSB, ACADVL, ACAN, ACAP2, ACAT2, ACE, ACP1, ACP5, ACP6, ACVRL1, ACYP2, ADA2, ADAM22, ADAM23, ADAMTS13, ADAMTS15, ADAMTS5, ADAMTSL1, ADAMTSL2, ADGRE2, ADGRF5, ADGRG1, ADH1A, ADH1B, ADH1C, ADH5, ADH6, ADH7, ADI1, ADIPOQ, ADM2, ADPRS, ADSS1, AFM, AGRN, AGT, AHSG, AIF1L, AKR1A1, AKR1B1, AKR7A2, AKR7A3, ALAD, ALDH1A1, ALDH2, ALDH3A1, ALDH3B1, ALDOB, ALDOC, ALKBH3, ALPG, AMIGO2, AMY1A, AMY2B, ANG, ANGPT1, ANGPT2, ANGPTL1, ANGPTL3, ANGPTL4, ANKRD27, ANTXR2, ANXA1, ANXA11, ANXA2, ANXA4, ANXA5, ANXA7, AOC1, AOC2, AP1G2, AP2A2, APCS, APLP2, APMAP, APOA4, APOA5, APOB, APOBEC3G, APOC1, APOC3, APOE, APOF, APOH, APOL1, APOL3, APP, ARB2A, ARF4, ARFIP1, ARG1, ARHGAP25, ARHGAP45, ARHGEF25, ARL3, ARRB1, ARSA, ARSB, ART3, ART4, ASAH2, ASF1A, ASGR1, ASL, ASPH, ASPN, ASRGL1, ATP1B2, ATRN, ATXN3, B3GALT6, B3GLCT, B3GNT2, B3GNT8, B4GALT1, B4GALT2, B4GALT6, B4GALT7, BAG1, BCAM, BCAN, BCAT2, BCHE, BDH2, BDNF, BID, BIN1, BLVRA, BMP10, BMP7, BMPER, BOC, BPHL, BPI, BPIFA2, BPIFB1, BPNT1, BPNT2, BRSK2, BST1, BTC, BTD, BTNL8, BTNL9, C1QC, C1QL1, C1QTNF3, C1QTNF5, C1QTNF9, C1orf198, C1orf56, C3, C4BPA, C5, C6, C7, C8G, C9, CA1, CA10, CA11, CA13, CA3, CA6, CA8, CACNA2D3, CADM1, CADM3, CALCB, CAMP, CAPG, CAPN2, CASS4, CAT, CBL, CBLN1, CBLN4, CBR1, CBR3, CCDC126, CCDC134, CCDC80, CCL14, CCL15, CCL16, CCL17, CCL18, CCL21, CCL22, CCL23, CCL25, CCL28, CCL3, CCL3L1, CCL4L1, CCL5, CCL7, CCL8, CCM2, CCN4, CCN5, CCNH, CCS, CCT5, CD109, CD14, CD160, CD177, CD200, CD200R1, CD209, CD244, CD274, CD300A, CD300C, CD33, CD36, CD4, CD46, CD48, CD55, CD58, CD59, CD5L, CD68, CD7, CD72, CD8A, CDCP1, CDH17, CDH5, CDHR5, CDKN1B, CDNF, CDON, CEACAM8, CEL, CELA2A, CETN3, CFD, CFH, CFHR1, CFHR2, CFHR3, CFHR4, CFHR5, CFI, CFL2, CHAD, CHGA, CHGB, CHI3L1, CHI3L2, CHIT1, CHKB, CHL1, CHRD, CHRDL2, CHST11, CHST12, CHST15, CHST4, CHST9, CILP2, CINP, CKMT1A, CLEC11A, CLEC12A, CLEC1B, CLIC5, CLMP, CLN5, CLSTN1, CLSTN2, CMBL, CMPK1, CNDP1, CNN1, CNP, CNPY3, CNRIP1, CNTFR, CNTN1, CNTN4, CNTN5, CNTNAP2, COCH, COL10A1, COL15A1, COL18A1, COL1A1, COL2A1, COL3A1, COL6A1, COL6A2, COL6A3, COL9A1, COLEC11, COLEC12, COLGALT1, COMP, CPA4, CPB1, CPB2, CPLX1, CPM, CPN2, CPNE1, CPOX, CPQ, CPXM1, CPZ, CR1, CR2, CRABP2, CRADD, CRAT, CREB3L4, CREG1, CRELD1, CRHBP, CRIPTO, CRISP2, CRISPLD2, CRKL, CRLF1, CRNN, CROT, CRP, CRTAC1, CRTAM, CRYBB1, CRYGD, CRYZ, CSF1R, CSF2RB, CSGALNACT2, CSRP1, CST1, CST2, CST3, CST4, CST5, CST6, CST7, CTRB1, CTRB2, CTSB, CTSD, CTSH, CTSO, CTSS, CTSV, CTSZ, CX3CL1, CXCL1, CXCL10, CXCL11, CXCL12, CXCL16, CXCL5, CXCL6, CYB5A, CYB5R2, CYRIB, CYTL1, DAPK2, DARS1, DARS2, DBI, DBNL, DCLK1, DCTD, DCTPP1, DCXR, DDOST, DDX19A, DDX19B, DECR2, DEFA5, DEFB1, DHX58, DKK1, DKK3, DLD, DLK1, DLK2, DLL1, DLL4, DNAJB1, DNAJB12, DNAJB14, DNAJB4, DNAJB6, DNAJB9, DNAJC10, DNAJC17, DNER, DNPH1, DPEP1, DPEP2, DPT, DPY30, DSCAM, DSG2, DTD1, DTD2, DTYMK, DUT, DYNLL2, EBI3, ECH1, ECHS1, ECI1, ECI2, ECM1, EDAR, EDIL3, EFEMP1, EFNA3, EFNA4, EFNA5, EFNB2, EGF, EGFLAM, EGFR, EGLN1, EIF1AD, ELANE, ELMO1, EMILIN3, ENDOU, ENG, ENGASE, ENO1, ENO3, ENPEP, ENPP2, ENPP5, ENPP6, ENPP7, ENTPD5, ENTPD6, EPB41, EPHA1, EPHA10, EPHA2, EPHA4, EPHA5, EPHB1, EPHB2, EPHB4, EPO, ERAP1, ERAP2, ERO1B, ESAM, ESD, ESM1, ESS2, ETFA, EVA1C, EVL, F10, F11, F13B, F2, F5, F7, FABP1, FABP2, FAH, FAIM, FAM151A, FAM171B, FAM177A1, FAM20A, FAM20B, FAM234B, FAM3B, FAM3D, FAP, FAS, FASN, FBLN1, FBLN5, FBP1, FBP2, FCER2, FCGR2A, FCGR2B, FCGR3B, FCMR, FCN1, FCN2, FCRL1, FCRL3, FCRL4, FCRL6, FCRLB, FER, FETUB, FGF23, FGFBP1, FGFR1, FGFR3, FGG, FGL1, FGR, FH, FHIT, FJX1, FKBP1B, FKBP2, FLII, FLRT2, FLRT3, FLT4, FMOD, FN1, FOLR2, FOLR3, FOXO3, FRZB, FSTL1, FSTL4, FTCD, FTL, FUT3, FUT5, FUT8, GAA, GALNT13, GALNT16, GALP, GAS1, GAS6, GATM, GC, GCA, GCKR, GCLM, GDF15, GFER, GFRA1, GFRA2, GFRAL, GFUS, GGH, GGPS1, GHR, GHRL, GKN2, GLB1, GLCE, GLIPR2, GLO1, GLRX, GLRX2, GLRX3, GLTPD2, GM2A, GMFG, GMPR, GMPR2, GNLY, GNMT, GNPDA1, GNPTG, GOLM1, GP1BA, GP6, GPC1, GPC5, GPCPD1, GPNMB, GPX7, GRAMD1C, GRAP2, GREM1, GREM2, GRN, GSN, GSR, GSS, GSTA1, GSTO1, GSTP1, GSTT1, GSTZ1, GUK1, GXYLT1, GZMB, GZMK, GZMM, H6PD, HADH, HAGH, HAMP, HAPLN1, HAVCR1, HAVCR2, HBQ1, HBZ, HDGF, HDGFL3, HDHD2, HDHD3, HEBP1, HEXB, HEXIM2, HGD, HGFAC, HHIP, HIBCH, HJV, HK2, HMOX1, HNRNPAB, HOMER2, HP, HPGDS, HRG, HS6ST1, HS6ST3, HSD17B14, HSP90B1, HSPA13, HSPB1, HSPG2, HTATIP2, HTN3, HTRA1, HYAL1, IBSP, ICAM1, ICAM4, ICAM5, IDH1, IDI1, IDUA, IFI16, IFIT3, IFNAR1, IFNGR1, IFNLR1, IGDCC4, IGF1R, IGF2R, IGFALS, IGFBP1, IGFBP2, IGFBP3, IGFBP4, IGFBP5, IGFBP7, IGFLR1, IGLL1, IGLON5, IGSF3, IGSF8, IL10RB, IL12B, IL12RB1, IL15RA, IL16, IL17B, IL17RA, IL17RD, IL18BP, IL18R1, IL18RAP, IL1R1, IL1R2, IL1RAP, IL1RN, IL20RA, IL22, IL22RA2, IL27RA, IL2RA, IL2RB, IL33R, IL36R, IL5RA, IL6R, IL6ST, INHBB, INHBC, INPP5B, INSL5, INSR, IRAG1, IRAK4, IRF3, ISG15, ISLR2, ISOC1, ITGA2, ITIH1, ITIH2, ITIH3, ITIH4, ITIH5, ITLN1, ITPA, ITPKA, IVD, JAG1, JUND, KCNAB2, KDR, KIAA1549L, KIR2DL4, KIR2DS2, KIR3DS1, KIRREL2, KL, KLB, KLC1, KLK10, KLK11, KLK12, KLK13, KLK14, KLK3, KLK7, KLK8, KLRB1, KNG1, KPNA6, KREMEN1, KRT1, KRT20, KRT5, KYAT3, KYNU, LAG3, LAMC2, LAP3, LARGE1, LAYN, LBP, LCN1, LCN2, LCP1, LCT, LDHA, LDHB, LDLRAP1, LEAP2, LECT2, LEFTY2, LEPR, LGALS2, LGALS3, LGALS3BP, LGALS4, LGALS9, LGALSL, LGMN, LGR4, LHB, LIFR, LILRA2, LILRA3, LILRA4, LILRA5, LILRA6, LILRB1, LILRB2, LILRB3, LINGO1, LIPN, LMAN2L, LOXL3, LPO, LRIG1, LRIG3, LRP11, LRP12, LRP4, LRP8, LRPAP1, LRRC15, LRRC32, LRRTM4, LSAMP, LTBP4, LTF, LUM, LY75, LY9, LYPD3, LYPLAL1, LYVE1, LYZ, LZIC, MAD1L1, MAGI2, MAN1A2, MAN1C1, MAN2B2, MANEA, MANF, MANSC1, MANSC4, MAP1LC3A, MAPK12, MAPK13, MAPK3, MAPK8, MAPK9, MAPKAPK2, MAPRE1, MAPRE2, MARK3, MASP1, MATN2, MATN3, MATN4, MAX, MBL2, MCEE, MCEMP1, MCF2L, MDGA1, MDGA2, MDK, MET, METAP1, METTL24, MFAP2, MFAP4, MFGE8, MGAT1, MGAT2, MGAT4B, MGP, MIA, MINPP1, MMAB, MMP1, MMP10, MMP12, MMP13, MMP19, MMP7, MMP8, MMP9, MOB1A, MPG, MPO, MPPED2, MRC1, MSMB, MSMP, MSR1, MST1, MTHFD2, MTHFS, MTHFSD, MTRF1L, MUC16, MVD, MX1, MXRA7, MYBPC1, MYOM2, MYORG, MYZAP, NAAA, NADK, NAGK, NAGLU, NAGPA, NANS, NAPG, NAXE, NCAM1, NCAM2, NCAN, NCR1, NDE1, NDRG3, NDST1, NECTIN4, NEK7, NELL1, NEO1, NETO1, NFASC, NHEJ1, NID1, NID2, NIT2, NLGN1, NMB, NME2, NME4, NMRAL1, NMRK1, NMT2, NNMT, NOG, NOTCH1, NOTUM, NPDC1, NPL, NPNT, NPPA, NPPB, NPTX1, NPTXR, NPW, NQO1, NQO2, NRP1, NRP2, NT5C2, NT5C3A, NT5C3B, NT5DC3, NT5E, NT5M, NTF3, NTM, NTN1, NTN4, NTNG1, NTRK2, NTRK3, NUCB1, NUDCD3, NUDT1, NUDT12, NUDT2, NUDT5, OAF, OBP2B, OGN, OLFM1, OLFM2, OLFML3, OSMR, OVCA2, OXT, P4HB, PAICS, PAM, PARK7, PATE4, PCBD1, PCBD2, PCDH10, PCDH9, PCNP, PCOLCE, PCOLCE2, PCSK1, PCSK2, PCSK7, PCSK9, PCYOX1, PDCD1LG2, PDCD5, PDCD6, PDCD6IP, PDE5A, PDGFD, PDGFRA, PDGFRB, PDGFRL, PDHX, PDIA5, PDLIM1, PDLIM4, PDXK, PEAR1, PECR, PENK, PF4, PF4V1, PFKM, PGLS, PGLYRP1, PGLYRP2, PGLYRP3, PGM1, PGM2, PHPT1, PI3, PIANP, PIGR, PILRA, PIP, PKDCC, PKLR, PKP2, PLA2G12B, PLA2G2A, PLA2G7, PLA2R1, PLAAT2, PLAT, PLAU, PLAUR, PLCG1, PLCG2, PLD3, PLEK, PLEKHA1, PLEKHA7, PLG, PLOD2, PLOD3, PLTP, PLXNA1, PLXNA4, PLXNB2, PLXNC1, PLXND1, PMEL, PMM2, PMVK, PNKP, PNLIP, PNLIPRP1, PNLIPRP2, PNP, POFUT1, POFUT3, POGLUT3, POLI, POLM, POR, POSTN, PPA1, PPA2, PPCS, PPIC, PPID, PPIH, PPIL1, PPP1R1A, PPT1, PRCP, PRDX1, PREP, PRG2, PRKCA, PRKCSH, PROC, PROK2, PROS1, PRSS1, PRSS2, PRSS22, PRSS27, PRSS57, PRSS8, PRTN3, PRXL2A, PSAP, PSAPL1, PSAT1, PSG3, PSG5, PSG7, PSMB1, PSMB4, PSMD9, PSME1, PSME2, PTEN, PTGDS, PTGES2, PTGFRN, PTGR1, PTGR3, PTHLH, PTK7, PTN, PTPN7, PTPN9, PTPRS, PTPRU, PXDN, PYGL, QPCT, QPCTL, QSOX2, RAB1A, RAB21, RAB31, RAB6B, RAD1, RAD23B, RALB, RARRES1, RARRES2, RBP1, RBP4, RCAN1, RCN1, RECQL, REG1A, REG1B, REG3A, REG3G, REG4, RELT, REN, RET, RETN, RFESD, RFK, RGMA, RGMB, RGS18, RIDA, RIGI, RIPK2, RMDN1, RNASE1, RNASE2, RNASE3, RNASE4, RNASE6, RNASET2, RNPEP, ROBO1, ROR1, ROR2, RPE, RPL12, RPS6KA1, RRM1, RSPO1, RSPO3, RSPO4, RTN4IP1, RTN4R, RTP4, S100A12, S100A14, S100A16, S100A2, S100A4, S100A6, S100A7, SAA1, SAA2, SAA4, SAR1A, SARS2, SAT2, SBDS, SCARA5, SCARF1, SCARF2, SCG3, SCGB3A1, SCO2, SCUBE1, SCUBE3, SDF2, SDF2L1, SDSL, SECTM1, SELE, SELENOW, SELL, SELP, SELPLG, SEMA3C, SEMA3E, SEMA3G, SEMA4A, SEMA5A, SEMA6A, SEMA6B, SEMA7A, SEPSECS, SERPINA1, SERPINA10, SERPINA11, SERPINA12, SERPINA3, SERPINA4, SERPINA5, SERPINA9, SERPINB1, SERPINB13, SERPINB4, SERPINB5, SERPINB8, SERPIND1, SERPINE1, SERPINE2, SERPINF1, SERPINF2, SERPINH1, SEZ6L, SF3B4, SFRP1, SFRP4, SFTPB, SFTPD, SGK3, SH3BGRL2, SH3BP2, SH3GLB2, SHANK3, SHBG, SHH, SHMT1, SIAE, SIGLEC1, SIGLEC12, SIGLEC14, SIGLEC5, SIGLEC6, SIGLEC7, SIGLEC9, SIRPA, SIRPB1, SIRPG, SLAMF6, SLAMF7, SLITRK1, SLITRK3, SLITRK5, SLPI, SMAD1, SMAP1, SMOC1, SMOC2, SMPD1, SMPDL3A, SNAP29, SNPH, SNUPN, SNX1, SNX8, SOD3, SORCS1, SORD, SPARCL1, SPATA20, SPHK1, SPINK1, SPINK2, SPINK4, SPINK6, SPINK7, SPINT1, SPINT3, SPOCK2, SPOCK3, SPON1, SPON2, SPP1, SRA1, SRGN, SRI, SRL, ST3GAL1, ST3GAL6, ST6GALNAC6, ST8SIA6, STAMBPL1, STARD5, STAT3, STAT6, STIM1, STUB1, STX7, STX8, SULT1A3, SUMO3, SVEP1, SWAP70, SYK, TAC1, TAFA5, TAGLN, TAGLN2, TALDO1, TAPBPL, TAX1BP3, TBCB, TBCE, TCEA2, TCL1A, TCN1, TCN2, TEC, TEK, TEPSIN, TES, TESC, TF, TFF1, TFF3, TFPI, TFPI2, TGFBI, TGFBR3, TGM3, TGM4, THBS2, THBS3, THBS4, THG1L, THSD1, THYN1, TIE1, TIGIT, TIMD4, TIMP2, TIMP3, TIMP4, TINAGL1, TIRAP, TLE5, TLL1, TLR1, TLR2, TLR3, TMEM132A, TMEM132B, TMEM132C, TMEM132D, TMEM190, TMEM9, TNC, TNFAIP3, TNFAIP6, TNFAIP8, TNFRSF11B, TNFRSF17, TNFRSF19, TNFRSF1A, TNFRSF1B, TNFRSF21, TNFSF12, TNFSF13B, TNFSF14, TNFSF15, TNFSF8, TNR, TP53I3, TPI1, TPM4, TPP1, TPSAB1, TPSB2, TPST1, TPST2, TREM1, TREM2, TREML1, TREML2, TRIL, TRIM3, TRIP10, TSG101, TSSC4, TSTD1, TTL, TWSG1, TXNDC15, TXNDC5, TXNL4B, TYRO3, UAP1, UBASH3B, UBE2F, UBLCP1, UBXN2B, UCMA, UGDH, UGT1A6, ULK3, UNC45A, UNC5B, UNC5C, UNC5D, UPP1, UROD, UROS, USP8, UST, VASN, VAV1, VEGFA, VEGFC, VIM, VIT, VNN2, VOPP1, VPS26A, VSIR, VTA1, VTN, VWA1, VWA2, VWC2, VWF, WARS1, WFDC1, WFDC2, WFDC5, WFIKKN1, WFIKKN2, WIF1, WWOX, XRCC4, XXYLT1, YWHAB, ZFAND1, ZG16, ZG16B, ZYX
Column: 12890_2024_3289_MOESM1_ESM.xlsx-Table_S2_harmonized_data-Supplementary_Table2_The_harmonized_data_for_proteins_and_IPF_from_Finngen_study

Paper: PMC11459707 (part 1 of 2)
